Paper: PMC4433121
Gene lists read by software from the paper's tables and supplementary files (Rummagene). Names were converted to human gene symbols, whatever the organism studied; row order is not kept.

Column: pone.0126472.s008.xlsx-Sheet1-Unnamed_2
Caption: 0.969 and Q2 = 0.841 for distinguishing between cPTCs and benign lesions (Fig 2, **S6 Table**)  Orthogonal Partial Least Squares (OPLS) predictive model of 59 proteins differently expressed in cPTCs vs. benign cyst fluids.(XLSX)  Click here for additional data file
Genes (56): MIEN1 YWHAG PTMA CUL3 CEP135 ACTB TBCB SERPINB6 APOA4 CAVIN2 PSMB6 PYGB PLEC PGAM1 TWF2 H4C1 ABCB9 VAT1 PSMA3 PLS3 FGA APCS VIM ACTN4 PSMD6 PSMB7 ME1 DIAPH1 EIF3A HEXA HSP90AA1 GSR GPNMB S100A1 ARCN1 ANXA3 PITPNB LTA4H GJB2 IGSF1 SLK TSN FUCA1 PSMA6 XRCC5 SF1 NUMA1 FGB S100A13 HSPD1 KRT19 PPIB CMBL FGG SOD1 CAPNS1

Column: pone.0126472.s006.xlsx-Sheet1-Unnamed_2
Caption: at 99% (p<0.01). Of these, totally 841 proteins were quantified in all 13 samples (**S4 Table**)  Overlapping proteins identified in cyst fluids from cPTCs and benign cystic thyroid lesions.(XLSX)  Click here for additional data file
Genes (817): DPP4 ACTA2 C9 CDH13 PRKAR2A MRC1 OXSR1 MARCKS ARCN1 PIR AP1B1 PACRGL F5 PDCD6IP CALML5 LTF GSS MNDA UBE2L3 BPGM MYH9 PSMB6 ABCB9 CEACAM6 VTN CANX CAND1 CORO1C CFL1 B2M FCN3 FKBP2 SPTB PGLYRP2 YWHAQ FBXO7 PKM HGFAC RAC2 ATP6V1E1 CD44 CAPG ANP32A FBP1 C1RL TRIP10 GBE1 USP15 CTSS PFKL CDC37 CAP1 APOM SDC1 ORM2 HNRNPAB CD14 PRSS8 DCD HSP90AA1 ARF3 MIEN1 MDH2 NPL RNASET2 CDH1 COL6A3 ALDOA GPNMB PRPSAP1 PRG4 KRT2 CYB5A PSMC3 TGFBI HSP90B1 C1QC CKB SF3B2 TMPO UBE2D3 APOH SET IMPA1 HAGH CPNE1 CHMP4A PGM1 KRT19 TFG PSMD9 CA3 VNN1 EPB41 HABP2 TSN DNAJC8 ALDH9A1 DYNC1H1 CCT5 HSPA8 CD163 INTU CSTA G6PD FNDC1 F11 CLTB FGG MTHFD1 AGAP2 CDH5 KTN1 UBAC1 ACP1 FKBP15 PPP2R1A GUK1 NME2 SIRPA CAPZA2 FIS1 HK3 GDI1 RDX CMBL PSMA1 VASN FBLN1 C2 ALAD HNRNPD COL6A1 GSTM3 COPS4 CORO1A TGM2 HSPA1A ENO1 COPA NUDC SERPIND1 NME1 F13A1 KRT9 PROS1 KRT18 DSTN GSN ATP6V1A SERPINF2 CHGA PROC PGD C1S PITPNA ITIH2 RAB1B P4HB CLSTN1 ACTN1 VWF NARS1 MPST HBZ HP APOC3 HP1BP3 NIBAN2 PEBP1 PLS3 PLEKHO2 BLVRA APOC1 TBC1D2 RBP4 SPTBN4 KRT8 TALDO1 LCAT MYL12A HARS1 APEX1 MASP1 CASP3 CALD1 PRDX1 ACLY COMP RAB14 CFH IAH1 PLG LAMB1 FGB NIF3L1 CFHR2 UBE2K DCTN2 AMBP CCDC126 EPB41L3 CNDP1 NUCB1 CFD GOLM1 TPD52L2 RNH1 CTBS NRP1 MTDH APOA1 COPS7A CDH11 CPB2 ECM1 VAT1 HNRNPF ENOPH1 TBCEL NRP2 MCAM PTPN6 CPN2 TPI1 DBI SYNCRIP RBM8A GNPDA1 HMBS ARHGDIB FH XRCC6 DPYSL2 RPS3A MERTK HNRNPK HNRNPUL2 PRDX6 CEP135 CPN1 NUDT5 RAB7A LTA4H AK2 GLIPR2 CD109 PCMT1 HNRNPH1 AHCY LGALS1 SOD3 HDDC2 APCS PDLIM1 ENDOD1 PSMA4 PFAS KRT7 PRCP PSMD13 ENPP2 CCT4 HBQ1 EIF2S1 PSMA5 CPPED1 YWHAH GSTT1 NAPA SNX6 HSPD1 DSG2 IDH1 CES1 BTD ANXA1 XRCC5 ANXA7 MMP2 TNXB SERPINF1 TP53I3 HEBP1 EGLN2 DCTN1 PSMA3 A2M ATP6V1G1 DPP3 RPLP0 IFRD2 GPI PSMD12 AK1 SFPQ SOD2 CLTA F10 UFM1 LDHB PSAP GLRX TAT PZP CLEC3B CDV3 LGALS3BP MMP8 NAMPT S100A1 PSMD2 APOA2 RTN4RL2 APOE HBA1 PNP NEDD8 CNDP2 LMNB1 ATP5F1A ANXA3 RRBP1 NID1 APRT HBD TCN2 HRG ITIH4 SERPINA5 ACYP1 UBXN1 FGA TPM1 FETUB PRDX2 PPIL3 NPC2 BID CRP CA2 ATIC S100A6 CRISP3 IQGAP1 INCENP BNC2 SARNP ICAM1 GJB2 PON1 PRDX5 EDF1 SELENOP PSMB7 ARHGDIA HPX PSMD11 C7 PPP1CA SERPINA1 MTPN RAD23B TXNDC17 VCAM1 H1-6 SAA1 UBE2N OLFM1 SELENBP1 NACA AKR1A1 C1R PGM2 PSMC4 DNAJC9 ARHGAP18 NUMA1 ENSA TUBA1B SNRPD1 CETP TXNRD1 UBE2O ME1 CBX3 CHL1 RPS6 TG DDB1 USP14 S100A13 HEXB PYM1 LRG1 GOT1 TPD52 SOD1 OLA1 SERPINB6 NID2 PSMA7 CALR PCOLCE MDH1 AIF1 MUC1 KNG1 FTL PSMD6 HMOX1 AHSA1 CFB C16orf89 CAT B4GALT1 LSP1 KARS1 CRTAC1 PKLR RPLP2 DSP TIMP1 EEF1B2 EPYC ATG3 TUBB EIF3B LCN2 CACYBP IL1RAP NAPRT ANK1 CCT2 FLNB CDH6 VCP UBA1 SHBG TAGLN ST13 PLEC TMF1 SND1 FKBP3 C4B APOA4 LRRFIP1 TBCB ANXA5 PTGDS PLPBP CLU STX7 DDX39A AMY2A KRT10 TYMP SPTAN1 PSMD3 TMSB10 VASP DDI2 LAMC1 MAN1A1 RARS1 TTLL12 LXN QSOX1 AHNAK LZIC SERPINA3 EFEMP1 CAPZA1 EIF3G FUCA1 NUCB2 PTPA UBE2V2 LCP1 PGAM1 PFDN4 DBH FKBP4 MMP9 CTSD VIM AK7 NQO2 FTH1 LMAN2 LAP3 USP5 LASP1 TTR EIF4G3 C6 SERPING1 ITIH1 EIF5A CTSB CFHR1 CFHR3 CAPZB S100A8 PEPD SEC14L4 LAMC2 CCDC178 CADM1 MASP2 APOC2 EEF2 GGCT CAST BLVRB GGH LYVE1 PSMB5 GC STIP1 GM2A C8B CYB5R3 CCT6A IGFBP2 HNMT AHCYL1 TMOD1 POSTN FCGBP CFI PPP1R7 HSPE1 GAPDH CBR1 KRT14 MYOC KLKB1 MPO PIGR PLA2G15 MAPRE1 SPARC CP WASF2 SERPINA7 GSTO1 TNC MSN ALDH1A1 QNG1 DHX57 FCGR3B CRLF3 PSME2 MBL2 RANBP1 AZGP1 PAFAH1B1 FHL1 CORO1B UBC PSMA6 C3 TCN1 KRT1 GRB2 ICAM2 GALM HLA-DRA PDIA3 LDHA DKK3 ACO2 LGMN F2 ACTB PLAUR DARS1 EEF1G FABP5 C1QA DCXR PTMA NAP1L1 HSPA5 PRKAR1A GMPR RAD23A COL1A1 LUM AEBP1 PDIA4 SH3BGRL PLIN3 ADIPOQ DENR AHSG PLTP PTBP1 HEXA LTBP1 SNCA TLN1 PTPRG GLOD4 COTL1 RPRD1B APOBR PDIA6 SERPINC1 HNRNPH3 LAMP2 FN1 ERP29 EEF1D TXNL1 CYRIB C5 FSTL1 REXO2 PTMS EIF3J UBE2I CST3 COL12A1 SRSF1 EIF4G1 LMNA SERPINA4 C8G HPRT1 H4C1 CALU CTSZ A1BG S100A9 SAA4 TIMP2 HBB ANXA4 OLFML2B PPIA VCL CUL3 CSPG4 YARS1 MMP12 PSMB1 PFDN5 UGP2 GANAB LAMP1 BCHE GCLC APEH CZIB UCHL3 ATRN CLEC11A HSPA4 FERMT3 HSP90AB1 ANXA6 YWHAG TBCA HNRNPA1 IGSF1 UROD GCHFR HNRNPA2B1 ACO1 EEF1A1 YWHAZ PARK7 CA1 NCAM1 HBG1 SRI SNX2 CCT8 FAH MPP1 NONO ATP5F1B CFAP210 ARPC4 SERPINA10 TXN KRT16 PYCARD TANGO2 STMN1 PSME1 RAB10 WARS1 RAB11B LRPAP1 PGK1 BASP1 FLNA PIK3IP1 APOB HYOU1 CHIT1 C1QB CAPNS1 KYNU CHI3L1 CAPN1 GNS AHSP GLUL NAGK SPTA1 THBS1 PITHD1 PPIB SSB SF1 SWAP70 PSMB10 NPM1 GDI2 VPS25 ANXA2 GSR MESD HSPB1 DIAPH1 DDT APOD PRDX3 PTGES3 PI16 EFHD2 S100A4 PRKCSH HNRNPC ORM1 TWF2 NUDT3 MYL6 KRT5 F9 MB SH3BGRL3 TPM4 SPP1 ATOX1 ALB GLO1 EIF3A NSF SLC4A1 COL4A2 ASL AGT PFN1 CCT7 GSTP1 ITIH3 HLA-DRB1 RAB2A HDGF KPNB1 SLK TKT ENO2 EIF4B COPE ANPEP LMNB2 OTUB1 PYGB RSU1 ADD1 YWHAB EZR PPBP ACTR3 PA2G4 IGFALS CRKL ACTN4 CALM1 APOL1 PLEK MYDGF BIN2 TXNDC5 PTPRJ PRSS1 KCTD12 PDXK NSFL1C TKFC IQGAP2 EPPK1 YWHAE PEA15 PSMD10 HSPG2 RTRAF HEBP2 GPX3 PTX3 CAVIN2 PITPNB LBP CLIC1 HNRNPM SERPINB1 IPO9 C8A S100A11

Column: pone.0126472.s009.xlsx-Sheet1-Unnamed_3
Caption: proteins identified in our dataset were also reported as consistently deregulated genes in PTC (**S7 Table**)  Proteins identified by LC-MS/MS with consistently deregulated corresponding gene expression in PTC.(XLSX)  Click here for additional data file
Genes (16): SERPINA1 EFHD2 UBE2K ICAM1 TAT CTSD MACROH2A1 RAB14 YWHAH CHGA APRT CEP135 CORO1C APOE CFD TGFB1
